Paper: PMC8549347 (part 7 of 7)
Source: Rummagene, which extracts columns of genes from supplementary tables. Genes are given as human symbols even where the study used another organism, and not in the table's order.

Column: 12859_2021_4412_MOESM3_ESM.xlsx-Main_intact_C2-A2M
Genes (1598): A4GALT AASS ABCA1 ABCA6 ABCC4 ABCG2 ABHD17C ABHD3 ABHD5 ABL1 ABLIM1 ABTB2 ABTB3 ACACB ACKR3 ACO1 ACOT1 ACOT13 ACOT7 ACOX1 ACP2 ACP5 ACSL3 ACSL4 ACSM3 ACTB ACYP2 ADAM12 ADAM17 ADAM23 ADAM28 ADAMTS17 ADAMTS2 ADAP1 ADCY3 ADCY9 ADGRB3 ADGRE2 ADGRG5 ADGRV1 ADIPOR2 ADTRP AFDN AFF3 AGPAT4 AGPAT5 AGRP AHNAK AHR AIFM1 AK5 AKAP12 AKAP6 AKR1B1 AKR1C1 AKR1C2 AKR1C3 AKR1D1 ALAS1 ALCAM ALDH1A1 ALDH1A2 ALDH2 ALG13 ALG9 ALK ALOX15B ALOX5AP AMIGO2 AMOTL1 AMPD3 AMPH ANGPTL4 ANK2 ANK3 ANKH ANKRD22 ANKRD26 ANKRD28 ANKRD55 ANLN ANOS1 ANXA1 ANXA2 AOC3 AP1B1 AP1S3 APBA2 APBB2 APIP APLP1 APOBEC3A APOBEC3C APOC1 APOE APOL2 AQP3 AR ARAP2 AREG ARHGAP10 ARHGAP24 ARHGAP31 ARHGAP32 ARHGEF28 ARL4D ARMC8 ARRDC4 ARSG ARSI ASF1B ASGR1 ASPM ASTL ATAD1 ATAD2 ATF3 ATF6 ATF7IP2 ATOSA ATP1B1 ATP1B3 ATP2B4 ATP2C1 ATP6V0D2 AURKA AURKB AUTS2 AVEN AVPI1 AXDND1 AXL AZI2 B3GALNT2 BAALC BACH2 BAG3 BAIAP2 BANK1 BASP1 BATF BBLN BCAR3 BCAS2 BCAT1 BCL11B BCL2 BCL2A1 BCL2L11 BCL7A BCR BEST1 BEX1 BEX3 BFSP2 BHLHE41 BICDL1 BIRC3 BIRC5 BIRC7 BLK BLOC1S2 BLVRB BMP6 BNC2 BORCS5 BRAT1 BRCA2 BRI3 BSG BTG2 BUB1B C10orf90 C12orf75 C16orf54 C1QA C1QB C1QC C1QTNF1 C1orf21 C2 C5AR2 C8B C9 CA12 CA2 CA8 CABLES1 CADM1 CADPS2 CALB1 CALM3 CAMK1D CAMK2D CAMK4 CAMP CAPG CARD11 CARMIL1 CASS4 CAVIN2 CAVIN3 CBFA2T3 CBLB CCDC138 CCDC18 CCDC181 CCDC30 CCDC80 CCDC83 CCDC88A CCL13 CCL18 CCL2 CCL20 CCL21 CCL22 CCL23 CCL3 CCL4 CCL4L2 CCL5 CCL7 CCNA2 CCNB1 CCNB2 CCND1 CCND2 CCSER1 CD109 CD14 CD163 CD177 CD1A CD1B CD1E CD2 CD207 CD22 CD226 CD247 CD274 CD28 CD2AP CD300E CD36 CD3D CD3E CD3G CD59 CD6 CD63 CD69 CD7 CD70 CD74 CD79B CD80 CD83 CD84 CD86 CD8A CD9 CDA CDC14A CDC20 CDC25C CDC42BPB CDCA3 CDCA5 CDCA8 CDCP1 CDH20 CDH23 CDK1 CDK6 CDKN2A CDKN2C CDKN3 CDT1 CEACAM8 CEBPD CEMIP CEMIP2 CENPA CENPE CENPF CENPK CENPM CENPO CENPP CENPU CENPW CEP128 CEP44 CEP55 CEP78 CERS4 CERS6 CFAP161 CFAP251 CFD CHAF1A CHCHD10 CHCHD6 CHDH CHI3L1 CHIT1 CHKA CHN1 CHN2 CHRM3 CHST15 CHSY1 CIRSR CIT CITED2 CKAP2L CKB CKS1B CKS2 CLCN3 CLDN12 CLEC10A CLEC11A CLEC17A CLEC1A CLEC2D CLEC4E CLEC4F CLEC5A CLIC2 CLIC3 CLIC4 CLIP2 CLMB CLNK CLSPN CLU CMC1 CMSS1 CMTM8 CNOT6L CNR1 COL19A1 COL1A1 COL1A2 COL23A1 COL4A2 COL6A1 COL6A2 COLEC12 COMT CORO2A COXFA4L3 CPE CPM CPVL CRABP2 CRADD CREB5 CREG1 CRIM1 CRIP1 CRIP2 CRISPLD2 CRYAB CRYBG1 CRYM CSF1 CSF2 CSF2RA CSGALNACT1 CST3 CST6 CST7 CSTA CSTB CTAG2 CTH CTLA4 CTNNAL1 CTSA CTSB CTSC CTSG CTSK CTSL CTSW CTSZ CTTN CTTNBP2NL CXADR CXCL1 CXCL13 CXCL14 CXCL2 CXCL5 CXCL8 CXCL9 CXCR3 CYP1B1 CYP20A1 CYP27A1 CYP7B1 CYSLTR2 CYTH3 DAAM2 DAB2 DACH1 DAPK2 DAPP1 DBF4B DBI DBT DCN DDHD1 DDIT3 DDX60L DEFB1 DENND4C DENND5A DEPP1 DGKH DHRS3 DHRS9 DHX33 DHX34 DIAPH3 DIP2C DIXDC1 DLC1 DNAAF1 DNAH2 DNAH5 DNAH6 DNAJA1 DNAJA4 DNAJB1 DNAJB4 DNAJC5B DNASE2 DNASE2B DNM1 DNMBP DOCK11 DOCK3 DOCK4 DOK7 DOP1B DPF3 DPP4 DPYS DPYSL3 DRAM1 DSCAML1 DST DTL DTNA DTYMK DUSP16 DUSP4 DUSP6 DUT DYSF E2F1 E2F8 EBF1 EBI3 ECE1 EDA EDARADD EEIG1 EEPD1 EFNA5 EGLN1 EGR1 EGR2 EIF2AK3 EIF4A3 ELANE ELOVL7 EML6 EMP1 EMP2 ENOX1 ENPP2 ENPP3 ENTPD7 EPAS1 EPB41L1 EPB41L2 EPB41L4A EPB41L5 EPHB1 EPHX2 EPN2 EPS8 EPSTI1 EREG ERN1 ERO1B ERRFI1 ESCO2 ESR2 ETS1 ETV3 ETV7 EVL EXT1 EZH2 F11 F13A1 F3 FABP3 FABP4 FABP5 FADS1 FADS2 FAIM FAM110B FAM111B FAM117B FAM13A FAM168A FAM20C FAM3B FAM89A FARP1 FARP2 FBLIM1 FBN1 FBP1 FBXL2 FBXO32 FBXO45 FCAR FCER1A FCER2 FCGBP FCGR1A FCGR2B FCGR3A FCHO1 FCHO2 FCHSD2 FCN1 FDFT1 FDX1 FER FGD2 FGD4 FGD5 FGF10 FGF13 FGF18 FGFBP2 FGFR1 FGL2 FHIP1A FHIP2A FHIT FHL1 FILIP1L FLNB FLT1 FLT3 FLVCR2 FMN1 FMNL2 FN1 FNDC3A FNIP2 FOLR1 FOLR3 FOXK2 FOXO1 FPR2 FRMD4A FRY FSTL3 FTH1 FTL FUCA1 FXR2 FYN G0S2 GAB1 GADD45A GADD45B GAL GALM GAPDH GART GAS2L3 GAS7 GATA3 GBE1 GBP1 GBP3 GBP5 GCH1 GCHFR GCLC GCLM GCNT2 GCSAM GDA GDF11 GDF15 GEM GFOD1 GGH GINS2 GIPC1 GJB2 GK GLCCI1 GLDC GLIS3 GLRX GLT1D1 GLUD1 GLUL GM2A GNAO1 GNG11 GNG2 GNG4 GNG7 GNLY GOLIM4 GOLM1 GPA33 GPAT3 GPC4 GPC5 GPC6 GPD1 GPR137B GPR141 GPR183 GPRC5A GPX3 GRAMD1B GRAMD2B GRB10 GRIP2 GRK5 GRN GSN GSTO2 GTF2IRD1 GTSE1 GYS1 GZMA GZMB HAMP HAUS2 HAUS6 HBA1 HBB HBEGF HCK HDAC9 HEATR5B HECTD1 HELB HERC5 HERPUD1 HES1 HES4 HEXB HEY1 HIP1 HIVEP1 HIVEP2 HK2 HLA-DMB HLA-DPA1 HLA-DPB1 HLA-DQA1 HLA-DQB1 HLA-DQB2 HLA-DRA HLA-DRB1 HLA-DRB5 HMG20B HMGA1 HMGB2 HMGB3 HMGCS1 HMGN2 HMMR HMOX1 HNF1A HOMER1 HOMER2 HOPX HOXA3 HP HPGDS HRH1 HRK HS3ST2 HS3ST3B1 HSD11B1 HSD3B7 HSF2BP HSH2D HSP90AA1 HSP90B1 HSPA1A HSPA5 HSPB1 HSPD1 HSPG2 HSPH1 HTRA1 HTRA4 HYCC1 ICA1 ICOS ID2 ID3 IDH1 IDO1 IER2 IER3 IER5 IFI27 IFI44L IFIT1 IFIT2 IFIT3 IFITM2 IFITM3 IFNG IFNLR1 IFRD1 IFT122 IGF1R IGF2BP2 IGF2BP3 IGFBP2 IGFBP6 IGLL5 IGSF6 IHO1 IKZF2 IKZF3 IL10 IL12RB1 IL12RB2 IL15 IL17RB IL18R1 IL1A IL1B IL1R1 IL1R2 IL1RAP IL1RN IL21R IL32 IL33R IL6 IL7R INPP5A INPP5F INSIG1 INSR INTS6 IQCN IQGAP3 IRAG2 IRAK2 IRF4 IRF8 ISG15 ITGA6 ITGA7 ITGAD ITGB1BP1 ITGB3 ITGB4 ITGB5 ITGB8 ITK ITM2A ITM2C ITPKB JADE3 JAKMIP2 JAML JARID2 JCHAIN JMY JSRP1 JUN KANK1 KAZN KCNA2 KCNAB1 KCNE1 KCNIP1 KCNJ15 KCNJ2 KCNMA1 KDM2B KEL KHDRBS3 KIF14 KIF16B KIF18A KIF18B KIF20A KIF26B KIR2DL4 KIR3DL1 KLF12 KLHDC8B KLHL14 KLHL15 KLHL25 KLHL29 KLHL6 KLK4 KLRC1 KLRC2 KLRD1 KLRG1 KNL1 KPNA2 KRT17 KRT5 KSR1 KYNU LAIR2 LAMB1 LAPTM4B LARGE1 LDHB LDHC LDLR LDLRAD4 LEF1 LGALS1 LGALS2 LGALS3 LGALS3BP LGMN LGR4 LIF LILRB4 LIMA1 LINGO2 LMCD1 LMNA LONRF3 LPAR1 LPAR3 LPL LRCH1 LRIG1 LRPAP1 LRRC23 LRRK2 LSAMP LSP1 LTA4H LTB LTC4S LY6E LYPD3 LYVE1 LYZ LZTS1 MACC1 MAD2L1 MAEL MAFB MALT1 MAML3 MANF MAOB MAP3K13 MAP3K7CL MAP4K4 MAP7D2 MAPRE2 MARCKS MARCKSL1 MAST4 MATK MB21D2 MCC MCEMP1 MCF2L2 MCM7 MCTP2 MDK MDM2 ME1 MED12L MEF2C MELK MERTK MET MFHAS1 MGAM MGAT3 MGLL MGST1 MGST3 MIS18BP1 MITF MKI67 MLKL MLPH MME MMP1 MMP10 MMP12 MMP2 MMP7 MMP9 MN1 MND1 MNDA MOB1B MOB3B MPC2 MPZL3 MRC1 MREG MRPS33 MRPS6 MS4A1 MS4A4A MS4A5 MSLN MSMO1 MSR1 MT1E MT1F MT1G MT1H MT1M MT1X MT2A MTBP MTO1 MTSS1 MTUS2 MUCL1 MX1 MXD3 MYB MYBL1 MYC MYL6B MYL9 MYLIP MYO1D MYO1E MYO6 MYOF MYOM2 NAALAD2 NAF1 NAMPT NARS2 NAV1 NAV2 NCALD NCAM1 NCAM2 NCAPH NCEH1 NCF1 NCKAP5 NCKAP5L NCS1 NDC80 NDP NDRG1 NDUFS3 NEBL NEDD4L NEDD9 NEFL NEK1 NEK2 NELFCD NELL2 NET1 NETO2 NFAM1 NFATC2 NFE2L3 NFIA NFKB1 NFKBIA NFKBID NHSL1 NID1 NKD1 NKG7 NKX3-1 NLRP3 NMB NNMT NOP10 NPAS2 NPHP4 NPHS1 NR1H3 NR4A1 NR4A3 NRIP1 NRN1 NRP1 NRP2 NRXN3 NTRK2 NUF2 NUPR1 NUSAP1 OAS1 OASL OFD1 OPN3 OPRK1 ORAI1 OSBPL10 OSBPL11 OSBPL1A OSBPL3 OSBPL8 OSM OTUD1 P2RX1 P2RX7 P2RY14 P2RY8 P3H2 P4HA1 PADI2 PADI4 PAG1 PAK1 PALD1 PALLD PAM PAPLN PAPOLG PAPSS2 PAQR5 PARP16 PARP8 PAX5 PC PCBP3 PCDH9 PCED1B PCNA PCSK1N PCSK5 PDE3B PDE4D PDE7B PDGFC PDK1 PDK4 PDLIM1 PDLIM4 PEBP1 PEBP4 PELI1 PFAS PFKFB3 PGAP1 PGM1 PHGDH PHLDA1 PHLDA2 PHLDA3 PHLDB2 PHTF1 PID1 PIF1 PIK3CG PIM2 PIMREG PKD2L1 PKP2 PLA2G4A PLA2G7 PLAC8 PLAC9 PLAU PLBD1 PLCB1 PLCG2 PLD1 PLD3 PLEK PLEKHA5 PLEKHG1 PLEKHG2 PLEKHO1 PLIN2 PLK1 PLOD2 PLPP1 PLPP3 PLSCR2 PLTP PLXNA2 PLXNC1 PMAIP1 PMP2 PMP22 POLB POLDIP3 POLE2 POLG2 POLR1F PON2 POSTN PPA1 PPARG PPBP PPIC PPP1R13B PPP1R14A PPP1R14C PPP1R16B PPP2R2B PPP2R3A PRAG1 PRC1 PRDM1 PRDX1 PRDX4 PRF1 PRIMPOL PRKAR2B PRKCA PRKCG PRKX PRMT9 PROC PROCR PRPS2 PRPSAP2 PRR11 PRR16 PRSS21 PRSS3 PRXL2A PSAP PSAT1 PSD3 PSME4 PSTPIP2 PTGDS PTGS2 PTMS PTP4A3 PTPN13 PTPN22 PTPRM PTPRS PTTG1 PTX3 PUS10 PVALB PVR QRICH2 RAB11FIP1 RAB13 RAB3A RAB3IL1 RAB7A RAB7B RAD51 RAD51AP1 RALA RALGPS2 RAMP1 RANBP2 RAP1GAP2 RAPGEF2 RAPGEF5 RAPH1 RASAL2 RASGRP3 RASSF8 RBFOX3 RBP4 RCAN2 RDX RECK REEP3 RETN RETREG1 RFTN1 RFX2 RGL1 RGPD1 RGS1 RGS12 RGS13 RGS16 RGS2 RGS20 RHCG RHEX RHOB RHOC RHOH RIGI RIN2 RIPOR2 RMDN3 RMND1 RNASE1 RNASE2 RNASE6 RND3 RNF122 RNF125 RNF144B RNF175 RNF19B RNLS ROCK2 RPS23 RRAS2 RRM2 RRP12 RSAD2 RSPO3 RTN1 RUBCN RUBCNL RUNX2 RUNX3 RUVBL2 RYR2 S100A10 S100A11 S100A13 S100A16 S100A8 S100A9 S100B S100P SAMD12 SAMD3 SAMD4A SARNP SASH1 SCARB1 SCCPDH SCD SCG5 SCGB1A1 SCGB3A1 SCIN SDC2 SDC4 SDF2L1 SDK1 SDK2 SEC11C SECTM1 SEL1L2 SEL1L3 SEMA3C SEMA4A SERPINA1 SERPINB10 SERPINB2 SERPINB5 SERPINB9 SERPINE1 SERPINF1 SERPING1 SERPINH1 SESN2 SFMBT1 SFTPA1 SFTPA2 SFTPC SGCD SGIP1 SGK1 SGMS2 SGPP1 SH3BP4 SH3PXD2A SH3PXD2B SH3RF3 SHOX2 SHROOM3 SIGLEC10 SIK2 SIPA1L3 SKAP1 SLA2 SLAMF1 SLAMF7 SLC10A1 SLC12A2 SLC12A8 SLC16A1 SLC16A10 SLC16A6 SLC19A2 SLC19A3 SLC1A3 SLC20A1 SLC22A23 SLC25A18 SLC25A37 SLC25A44 SLC27A4 SLC2A1 SLC2A3 SLC31A1 SLC38A1 SLC41A2 SLC47A1 SLC48A1 SLC71A2 SLC7A11 SLC7A8 SLC8A1 SLC8A2 SLC9A1 SLC9A7 SLCO5A1 SMAD3 SMC2 SMOX SMPDL3A SMPDL3B SNAI1 SNAP23 SNAPC1 SNED1 SNRNP25 SNTB1 SNX10 SNX2 SNX9 SOD2 SORBS1 SORT1 SOX4 SOX5 SPAG4 SPARC SPATS2L SPC24 SPC25 SPDYA SPECC1 SPOCD1 SPOCK1 SPOCK2 SPON2 SPP1 SPRED1 SPRY1 SPSB1 SPSB2 SPTBN1 SPTBN4 SPTLC3 SQSTM1 SRGAP1 SRGAP2B SRSF12 SSBP2 SSBP3 ST3GAL6 ST6GAL1 ST6GALNAC3 ST8SIA4 STAC STARD13 STAT4 STEAP1 STK38L STMN1 STOM STON1 STON2 STRBP STX3 STXBP2 SUGCT SULF2 SULT1C2 SV2B SVIL SYAP1 SYCP2L SYNGR1 SYNJ2 SYTL2 SYTL3 TACSTD2 TAF4B TANC2 TATDN1 TBC1D2 TBC1D4 TBC1D8 TBC1D9 TBCEL TBX20 TC2N TCEAL9 TCF19 TCF4 TCF7L2 TCL1A TCOF1 TCTN3 TDO2 TDRD3 TDRD6 TEC TENM4 TENT4B TENT5A TENT5C TESK2 TEX14 TFCP2L1 TFDP2 TFF2 TFPI TFRC TGFB2 TGFBI TGM2 THADA THBD THBS1 THEMIS THRB TIAM1 TIMP1 TIMP3 TINAGL1 TJP1 TJP2 TK1 TKTL1 TLR4 TMC5 TMEM106C TMEM131L TMEM176A TMEM176B TMEM184C TMEM232 TMEM51 TMEM52B TMSB4X TMT1B TMTC2 TMX4 TNF TNFAIP6 TNFRSF10B TNFRSF10D TNFRSF13B TNFRSF18 TNFRSF21 TNFRSF8 TNFRSF9 TNFSF10 TNFSF14 TNFSF8 TNIK TNIP3 TNNI2 TNNT1 TNS3 TOB1 TOMM40 TOP2A TOX TOX2 TPD52 TPM2 TPPP3 TPST1 TPX2 TRAF1 TRAF3IP3 TREM1 TREM2 TRERF1 TRHDE TRIM69 TRIM72 TROAP TSHZ2 TSPAN15 TSPAN4 TSPO TSPYL2 TTC28 TTC39B TTYH2 TUBA1A TUBB TULP2 TVP23A TXK TXLNB TXN TXNDC11 TXNDC16 TXNDC5 UAP1 UBASH3B UBE2C UBE2T UBTD2 UCHL1 UCK2 UGCG USP13 USP2 USP36 USP37 USP53 USP54 USP6NL USPL1 UST UTP6 UVRAG VAMP5 VAT1 VAV2 VAX2 VCAM1 VCAN VCL VDR VGLL3 VIL1 VIM VIPR2 VSIG4 VSNL1 WDFY4 WDR59 WDR74 WIPI2 WWOX XCL1 XCL2 XYLT1 YBX1 YES1 YWHAH ZBTB16 ZBTB2 ZBTB44 ZBTB46 ZBTB7C ZC3H12C ZC3HAV1 ZEB1 ZFAND2A ZFX ZFY ZFYVE16 ZNF10 ZNF331 ZNF608 ZNF704 ZNF804A ZNF891 ZNRF1 ZSCAN31 ZWINT
